Source: Rummagene, which extracts columns of genes from supplementary tables. Genes are given as human symbols even where the study used another organism, and not in the table's order.

Genes (50): BIRC5, CCNB1, CCNB2, CDCA8, CDK1, CDKN2C, CENPE, CENPF, CENPM, CKS2, DEPDC1, ECT2, EZH2, FANCI, FOXM1, GPSM2, H1-2, H1-3, H4C3, HELLS, HMGB2, KIF14, KIF22, KIF23, KIF2C, KIF4A, KIFC1, KNSTRN, KPNA2, LMNB1, MAD2L1, MKI67, NCAPD2, NCAPG, NEK2, NUSAP1, PLK1, PRC1, RRM1, SMC4, SPC24, TACC3, TIPE1, TMPO, TOP2A, TPX2, TYMS, UBE2C, UBE2T, ZWINT
Column: 13073_2026_1814_MOESM3_ESM.xlsx-Robust_NMF_Programs-CPC_08_rank2-12_run9_2

Genes (50): ADAMTS17, AJAP1, ATP13A4, ATP1A2, BOC, BPIFB4, CAMK2D, CFB, CLDN5, COL9A2, COL9A3, CP, CRIP1, CXCL14, EFEMP1, EPHB3, EYA4, FBLN5, FGFR2, FSTL1, HES4, IGFBP2, IGFBP7, ITM2C, LAMB1, LOXL1, MDK, METRN, MFAP2, MFAP4, MMP17, NID2, NOTCH3, NSMF, PBXIP1, PCDH1, PCSK1N, PTGDS, RAMP1, S100B, SFRP5, SPARC, SPARCL1, SPRY1, SULF1, TM4SF1, TPM1, TTYH1, VMO1, WFDC2
Column: 13073_2026_1814_MOESM3_ESM.xlsx-Robust_NMF_Programs-CPC_08_rank2-12_run10_3

Genes (50): ADPRS, CCDC30, CCDC40, CFAP100, CFAP144, CFAP157, CFAP251, CFAP43, CFAP44, CFAP45, CFAP46, CFAP47, CFAP52, CFAP54, CFAP57, CFAP69, CFAP73, CFAP95, CFAP96, CIMAP1B, CIMIP5, CROCC, DNAAF1, DNAH10, DNAH7, DNAI1, DNAI3, DNALI1, EFHC2, FRMPD2, HOATZ, LRP2BP, MAPK15, ROPN1L, RPGR, RSPH1, SPAG17, SPAG8, SPATA17, SPATA18, SPMIP6, SYT5, TEKT2, TPPP3, TSPEAR, TTLL10, UBXN10, UBXN11, VWA3A, ZBBX
Column: 13073_2026_1814_MOESM3_ESM.xlsx-Robust_NMF_Programs-CPC_08_rank2-12_run12_12

Genes (50): AAAS, ABCA4, ABCC5, ACADVL, ACOT11, AMPD2, ATRX, CCNL2, COL11A1, COL4A3, COL4A5, CSAD, DCAF8, DDX17, DDX5, DNM3, ECHDC2, GPATCH2L, GRIA2, HECTD4, INTS3, IRS4, ITGA7, KHDC4, LAMB1, LENG8, LUC7L3, MBD6, MDM4, OGT, PATJ, PBX2, PHC1, PILRB, PLCB4, PLCH2, PNISR, PRPF3, PTP4A3, PTPN13, RSRP1, SLC16A8, SLC7A6, SPOCD1, STARD9, STAT2, TMEM120B, ZFYVE16, ZMAT1, ZRANB2
Column: 13073_2026_1814_MOESM3_ESM.xlsx-Robust_NMF_Programs-CPC_09_rank2-12_run2_2

Genes (50): A2M, AGT, ALKBH5, APLP2, APP, AQP1, ARRDC4, CD63, CLU, CRABP2, CTSD, DDR2, DPCD, DR1, ENO2, FTH1, GDF11, HSPB8, ID3, IFI6, IGFBP5, ITM2A, KCNJ13, KTN1, MAP1B, MGP, MID1IP1, MIF, MMP24OS, MT-ND1, MT-ND4, NENF, NPC2, PARM1, PCDH18, PFDN2, PSAP, PTMS, RBP1, RD3, RPE65, SERPINF1, SOSTDC1, SPON2, STC1, SULF1, TPPP3, TXNIP, TXNRD1, UGDH
Column: 13073_2026_1814_MOESM3_ESM.xlsx-Robust_NMF_Programs-CPC_09_rank2-12_run4_1

Genes (50): ABCC5, ANKRD37, ASTL, BAG3, BCOR, BHLHE40, BTG2, CCN1, CCN2, CSRNP1, DDIT3, DEPP1, DNAJA4, DNAJB1, DUSP1, DUSP2, EGR1, ETS2, F3, FOS, FOSB, FSD1L, GADD45B, HSP90AA1, HSPA1A, HSPA1B, HSPA6, HSPA8, HSPB1, HSPD1, HSPH1, IER2, INAFM1, JUN, JUNB, KLF10, LAG3, LDLR, MAP2K3, MAT2A, MCL1, NR4A1, PER1, SERPINH1, SOCS3, SPOCD1, TUFT1, UBC, ZFP36, ZFP36L1
Column: 13073_2026_1814_MOESM3_ESM.xlsx-Robust_NMF_Programs-CPC_09_rank2-12_run7_4

Genes (50): ADAP2, ADORA3, AIF1, APOE, C1QA, C1QB, C1QC, C3, CAPG, CD14, CD163, CD74, CEBPB, CEBPD, CSF1R, CTSZ, CYBA, CYBB, DDIT4, F13A1, FCER1G, FCGBP, FCGRT, FGL2, FOLR2, HCLS1, ITGB2, JDP2, KCTD12, LAPTM5, LYZ, MRC1, MS4A6A, MS4A7, MSR1, MT-ATP6, MT-CO3, MT-ND5, PLEKHO2, PLTP, RNASE1, SAT1, SELENOP, SLC1A3, SLCO2B1, SPI1, SRGN, STAB1, TLR2, TMSB10
Column: 13073_2026_1814_MOESM3_ESM.xlsx-Robust_NMF_Programs-CPC_09_rank2-12_run11_1

Genes (50): ASPM, BUB1, CCNA2, CDC20, CDC25B, CDK1, CDKN2C, CENPE, CENPF, CENPI, CENPM, CENPU, CKS2, DEPDC1, EOGT, ESPL1, FANCI, FOXM1, H1-3, H1-5, HELLS, HIC2, HMGB2, HMMR, HSD17B11, KIF20B, KIF23, KIF2C, MBOAT1, MKI67, NCAPD2, NCAPG, NEURL1B, NUSAP1, PCGF6, PRC1, PTTG1, RNF182, RRM2, SMC4, STMN1, TACC3, TEKT2, TOP2A, TPX2, TROAP, TTC32, TYMS, UBE2T, ZNF83
Column: 13073_2026_1814_MOESM3_ESM.xlsx-Robust_NMF_Programs-CPC_09_rank2-12_run12_4

Genes (50): ACSS1, AKAP8L, APC2, ATP13A4, CAPN13, CDH23, CFAP100, CFAP43, CFAP44, CFAP54, CFAP69, CFAP70, COL27A1, COL6A1, COL6A2, COL9A3, CUEDC1, DNAH7, DTNA, GP1BB, HOOK2, INF2, ITPR2, KATNIP, LENG8, LRRC75B, LTBP3, MAPK15, MBD6, MLLT6, NLRP2, OBSL1, ODAD1, PCED1A, PGGHG, PLCB4, RFX3, RGL2, RGL3, SYNGAP1, TDRP, TRPM3, TTLL3, VWA3A, WDR86, ZDHHC17, ZMAT1, ZNF117, ZNF283, ZNF354A
Column: 13073_2026_1814_MOESM3_ESM.xlsx-Robust_NMF_Programs-CPC_10_rank2-12_run2_2; 13073_2026_1814_MOESM3_ESM.xlsx-Remaining_Robust_NMFs-CPC_10_rank2-12_run2_2

Genes (50): APLP2, APOD, APOE, APP, CD74, CDH2, CLDN8, CLU, COL1A2, CST3, CTSB, CTSH, DCN, DKK3, ENPP2, EPCAM, FN1, GJA1, GNS, IFI6, IGFBP4, ITM2C, LAMP2, LGALS3BP, LRP1, METRN, MGP, MT-ATP6, MT-CO2, MT-CO3, MT-CYB, MT-ND1, MT-ND2, MT-ND3, MT-ND4, MT-ND4L, MT-ND5, MT-ND6, OC90, PCP4, PLTP, PODXL, PRNP, PSAP, SERPINF1, SPARC, SPOCK1, TMSB4X, TXNIP, WFDC2
Column: 13073_2026_1814_MOESM3_ESM.xlsx-Robust_NMF_Programs-CPC_10_rank2-12_run4_2

Genes (50): ACSS1, ADPRS, AGBL2, BAIAP3, C5AR1, CAPS, CAPSL, CCDC146, CCDC60, CCNO, CFAP157, CFAP210, CFAP251, CFAP43, CFAP45, CFAP46, CFAP52, CFAP73, CFAP99, CIMIP1, CUEDC1, DLEC1, DNAAF1, DNAAF3, DNAH11, DNAH9, DRC3, EFCAB12, HAGHL, LIMS2, LRRC46, NEK10, NPHP1, NWD1, PITPNM1, RFX2, ROPN1L, RSPH1, RSPH10B2, SLC13A4, SPAG8, SPEF2, SPMIP6, TEKT2, TPPP3, TTC21A, TTR, TYMP, VWA3A, ZBBX
Column: 13073_2026_1814_MOESM3_ESM.xlsx-Robust_NMF_Programs-CPC_10_rank2-12_run9_4

Genes (50): ANLN, ARHGAP33, AURKB, BUB1, CCNB1, CCNB2, CDK1, CENPF, CIT, CKAP2L, CKS2, DHRS2, ECT2, FOXM1, H1-2, H1-3, H1-4, H1-5, H2BC9, H4C3, HJURP, HMMR, INCENP, IQGAP3, KIF11, KIF18B, KIF23, KIFC1, KMT5A, KPNA2, LMNB2, MIS18BP1, MKI67, MXD3, NCAPG, NCAPG2, NDC80, NUSAP1, PRC1, SACK1D, SMC4, SPAG5, SPC24, SPC25, TACC3, TMPO, TOP2A, TPX2, TROAP, UBE2C
Column: 13073_2026_1814_MOESM3_ESM.xlsx-Robust_NMF_Programs-CPC_10_rank2-12_run10_4

Genes (50): ACTN1, AHNAK2, AHR, ANXA1, ATF3, BHLHE40, CALD1, CCN1, CCN2, COL1A1, COL5A1, COL6A2, COXFA4L2, CRYAB, CTHRC1, DDIT4, DUSP1, EDN2, EFEMP1, ELN, FOSB, FOSL2, GADD45B, GDF15, HES1, IER3, JUNB, KLF6, KRT7, KRT80, LBH, LTBP3, MAFK, MFAP4, MXRA5, NEDD9, PMEPA1, RHOB, RND3, S100A10, SLC2A1, SLC2A3, TAGLN, TFPI2, TGFB2, THBS1, VEGFA, VMP1, ZFP36, ZFP36L1
Column: 13073_2026_1814_MOESM3_ESM.xlsx-Robust_NMF_Programs-CPC_10_rank2-12_run10_7

Genes (50): ACE, ACSS1, ADGRF1, ANKRD65, ANXA4, APOL2, ARHGEF1, BST2, CD44, CLU, CPAMD8, CTSH, EHF, ELN, EPS8L2, FBLN5, GPCPD1, GPRASP1, HIP1R, IFI27, IFI44, IFI44L, IFI6, IFIH1, IGFBP3, ISG15, ITGB4, KCNT2, LCN2, LRIG3, MLPH, NDRG2, NTN4, NUPR1, OAS3, PARP9, PIK3R1, PREX2, RARRES1, SAT1, SHFL, SP100, SP110, TC2N, TMEM63A, TMEM63C, TNFAIP2, TOB1, TSHZ2, VTCN1
Column: 13073_2026_1814_MOESM3_ESM.xlsx-Robust_NMF_Programs-CPC_10_rank2-12_run10_9

Genes (50): BRCA1, BRIP1, BRME1, CDC45, CENPM, CENPU, CHAF1A, DNMT1, E2F1, EXO1, FANCA, FANCB, FANCI, GBX1, GEN1, GPC2, HELLS, KNTC1, LIG1, LRRC45, MCM10, MCM4, MCM6, MCM7, MYBL2, MYO3A, NCAPH2, PASK, PCLAF, PKMYT1, PLAUR, PLCXD1, POLA1, POLD1, POLE, RAD51B, RECQL4, STAG3, SYCP2, TONSL, TYMS, UHRF1, WDR76, WDR90, XRCC2, ZGRF1, ZNF492, ZNF519, ZNF730, ZWINT
Column: 13073_2026_1814_MOESM3_ESM.xlsx-Robust_NMF_Programs-CPC_10_rank2-12_run10_10; 13073_2026_1814_MOESM3_ESM.xlsx-Remaining_Robust_NMFs-CPC_10_rank2-12_run10_10

Genes (49): A2M, APOD, APOE, B2M, BTG2, C1QA, C1QC, C1S, CD163, CD74, CEMIP, CFH, COL1A2, COL4A1, COL6A3, COL8A1, CTSZ, CXCR4, DCN, ENG, ETS1, F3, FN1, GSN, ITGB2, JUNB, KLF2, LAPTM5, LSP1, LUM, MGP, MS4A6A, MS4A7, MT-CYB, MT-ND6, MT2A, OLFML3, PLXDC1, RNASE1, SELENOP, SPI1, SPP1, SRGN, TGM2, THBS2, TIMP1, TNXB, TRIM22, TSC22D3
Column: 13073_2026_1814_MOESM3_ESM.xlsx-Robust_NMF_Programs-CPC_10_rank2-12_run12_2

Genes (50): ANOS1, ATP1A2, AZGP1, B4GALT1, BHLHE41, C1R, C1S, C3, CD151, CFB, CHGB, CHPF, COL8A2, CP, CRIM1, CRYAB, DSG2, EFEMP1, FAM107A, FBLN1, FBN1, FRZB, FZD8, GPNMB, HPD, IFI6, IGFBP5, IGFBP7, ITGB8, LEFTY2, LTBP1, LYPD2, MFAP4, MT-ATP6, MUC6, PCYOX1, PLA2G2A, RNASE1, SERPINA3, SFRP2, SLPI, SPARC, SPON1, TAF10, TFPI2, TMEM130, TMEM158, TMSB10, TYRP1, WFIKKN2
Column: 13073_2026_1814_MOESM3_ESM.xlsx-Robust_NMF_Programs-CPC_11_rank2-12_run6_5

Genes (50): AHNAK2, ANKRD1, BTG2, CALD1, CCN1, CCN2, CDKN1A, CNN2, COL1A1, COL8A2, CRYAB, CTHRC1, DLX5, DSP, DUSP1, EFEMP1, EGR1, FBN1, FLNA, FOSB, FOSL2, GPNMB, GSN, HSPA1A, ITGB6, JUN, JUND, KLF6, LOXL2, LRP1, LTBP1, MFAP4, MFGE8, MXRA5, NR4A1, NUAK1, PAM, PMEPA1, PRUNE2, SAT1, SSC5D, TAGLN, THBS1, TMEM130, TMSB10, TNFRSF12A, TPM1, TPM4, VMP1, ZYX
Column: 13073_2026_1814_MOESM3_ESM.xlsx-Robust_NMF_Programs-CPC_11_rank2-12_run7_7

Genes (50): ABCA4, APOE, AQP1, ATP9A, CCND2, CLSTN2, COL2A1, COLEC12, CRABP2, CXCL14, EBF4, ENO2, FLRT2, FREM2, FTL, GDF11, GNB3, IGFBP5, IVNS1ABP, KCNH5, KRT8, LIM2, LOXL1, LYPD2, MAGED2, MARCKSL1, MEST, MFAP2, MFAP4, NELL2, NNAT, NPTX2, OSBPL8, PCSK2, PTMS, SDK2, SEMA3C, SLC25A6, SLC2A1, SLC8A1, SMS, SPHK1, STRA6, SULF1, SYT14, TMSB10, TMTC1, TRAPPC5, VEGFA, VIM
Column: 13073_2026_1814_MOESM3_ESM.xlsx-Robust_NMF_Programs-CPC_12_rank2-11_run3_3; 13073_2026_1814_MOESM3_ESM.xlsx-Remaining_Robust_NMFs-CPC_12_rank2-11_run3_3

Genes (48): AK1, ANXA1, CAPS, CCDC146, CETN2, CFAP144, CFAP43, CFAP47, CFAP52, CFAP61, CIMAP1B, CIMAP3, COBLL1, CTXN1, DNAH9, DNAI1, DNAI4, DNALI1, DNER, DOCK5, EGR1, F5, FAM216B, FAM81B, FOXJ1, FXYD1, GEM, IGFBP7, KIF9, LMO2, MORN2, MYOF, NWD1, PDK4, RSPH1, S100A10, SFRP1, SLC12A4, SLC16A12, SLC47A2, SPATA17, SPMIP6, TMX4, TOGARAM2, TPPP3, TTR, TUBB4B, ZFP36
Column: 13073_2026_1814_MOESM3_ESM.xlsx-Robust_NMF_Programs-CPC_12_rank2-11_run5_1

Genes (50): ADAMTS1, ANXA1, ARC, ARRDC3, ATF3, BTG2, CAVIN1, CCN1, CCN2, CDKN1A, CEBPB, CHST11, CTNNAL1, DUSP1, DUSP14, EGR1, EPHA2, ERRFI1, FOS, FOSB, GADD45A, GEM, IER2, IER3, JUNB, KLF10, LMNA, MAFK, MAP2K3, MCL1, MDM2, MIDN, NAB2, NFIL3, NR4A1, NR4A3, PER1, PHLDA1, PTX3, RRAD, S100A10, SERPINE1, SERTAD1, SFN, SPRY2, TNFRSF12A, TRIB1, TUBA1C, ZFP36, ZFP36L1
Column: 13073_2026_1814_MOESM3_ESM.xlsx-Robust_NMF_Programs-CPC_12_rank2-11_run6_2

Genes (50): ABCA2, AFAP1L2, AIF1L, ALDH1A1, ALDH1A3, APC2, ARMCX3, ATP1A2, BEX1, BPIFB4, CCDC80, CFI, CLIC3, COL9A2, COL9A3, CP, CPAMD8, CTSK, DCLK1, DSP, EDN3, F3, GALNT10, GNG11, HSD17B2, KCNQ2, LCNL1, LINGO1, LY6H, NES, NPDC1, NRIP1, OLFM1, PADI2, PCDH8, PCDHGA3, PDE1C, PEG3, PLEKHB1, PRELP, PRSS33, PTGDS, RNASE1, SDC3, SERPINA3, SFRP2, SPARCL1, TBC1D30, TXNIP, ZBTB20
Column: 13073_2026_1814_MOESM3_ESM.xlsx-Robust_NMF_Programs-CPC_12_rank2-11_run9_6; 13073_2026_1814_MOESM3_ESM.xlsx-Remaining_Robust_NMFs-CPC_12_rank2-11_run9_6

Genes (50): AGBL2, ANKDD1B, BAIAP3, BBS9, C14orf180, CCDC187, CDK20, CFAP43, CFAP44, CFAP46, CFAP54, CFAP61, CFAP69, CFAP70, CFAP73, CFAP74, CFAP96, CIMAP1B, CLDN1, COL5A3, COL9A1, CROCC, CROCC2, CSPP1, DNAAF1, DNAH7, DNAH9, DNAI1, DOCK5, DYNLT4, EFHC1, FRMPD2, KIF12, LRRC71, MAPK15, MOK, MROH7, NWD1, ODAD1, SPAG8, TMX4, TOGARAM2, TRPM3, TTLL9, TYMP, UBXN11, ULK4, VWA3A, VWA5B1, ZBBX
Column: 13073_2026_1814_MOESM3_ESM.xlsx-Robust_NMF_Programs-CPC_12_rank2-11_run10_4

Genes (50): ABCC5, AQP1, ATP1A3, BEST1, CRX, CST3, CYGB, DUSP4, DYSF, ENO2, ENPP2, EPHB3, EPO, HMOX1, HPD, IGFBP5, INPP5K, ITGAV, ITGB8, KCNH5, LIPG, MFRP, NRN1, NTN1, OC90, PRND, PRSS33, PTGDS, RAB17, RDH10, RGR, RPE65, SEMA3C, SERPINF1, SFRP5, SH3BGRL3, SLC22A8, SLC23A2, SLC2A1, SMOC2, SPNS2, SULF1, TESC, TIMP3, TLCD4, TPD52L1, TYRP1, ULK1, VEGFA, WFIKKN2
Column: 13073_2026_1814_MOESM3_ESM.xlsx-Robust_NMF_Programs-CPC_12_rank2-11_run11_1; 13073_2026_1814_MOESM3_ESM.xlsx-Remaining_Robust_NMFs-CPC_12_rank2-11_run11_1

Genes (50): ABCA4, ABCC5, ACOT11, ADHFE1, BPIFB4, CCDC88B, CDK9, CEP83, CFAP54, CFAP70, COL1A1, COL22A1, COL23A1, COL27A1, CROCC, DLEC1, DOCK5, FGF17, FOCAD, GABBR1, GDPD2, IFRD1, IMMP2L, KIFC2, MAPK10, MAPK15, MED12L, MICAL1, MROH7, MSRA, MYO15B, NRBP2, OBSCN, P2RX6, PDLIM7, PILRB, PLEKHG5, PXDN, RSRP1, SH3GLB2, SIRAL2, SLC38A11, SMARCA1, SNRNP70, SPAG8, SRSF5, TDRP, TSPYL2, WHRN, ZNF606
Column: 13073_2026_1814_MOESM3_ESM.xlsx-Robust_NMF_Programs-CPP_01_rank2-12_run2_1; 13073_2026_1814_MOESM3_ESM.xlsx-Remaining_Robust_NMFs-CPP_01_rank2-12_run2_1

Genes (50): ADRB2, ANO9, ARHGAP33, ARHGEF19, C21orf58, CCDC88A, CCNB1, CENPM, CENPP, CEP78, CHTF18, CKAP2, CKS2, CNTRL, COL9A1, DOCK4, ENPP1, EZH2, FANCA, FIRRM, GINS4, HELLS, INCENP, ITPR3, KIF18A, KIF22, KIF23, KNTC1, LCAT, LIG1, MCM6, MIA, MIS18BP1, MTCP1, MXD3, MYBL1, NCAPG2, NDE1, PHF19, PKN3, PLEKHH2, POLA1, POLA2, POLE, PRIM2, RECQL4, RFC3, SMC4, TACC3, TONSL
Column: 13073_2026_1814_MOESM3_ESM.xlsx-Robust_NMF_Programs-CPP_01_rank2-12_run4_1

Genes (49): ARMC3, C6orf118, C7orf57, CAPS2, CAPSL, CCDC40, CEP83, CFAP100, CFAP157, CFAP43, CFAP44, CFAP45, CFAP47, CFAP54, CFAP69, CFAP70, CFAP73, CIMAP1B, CIMIP6, CSPP1, DLEC1, DNAAF1, DNAAF11, DNAH7, DNAH9, DNAI1, DRC1, DTX4, EFCAB12, EFHC1, HYDIN, IRS4, LRRC74B, LRRC9, MAPK15, MOK, ODAD1, PCDHGA3, PLPP3, RPGR, SERPINI2, SLC38A11, SPAG8, SPEF2, TEKT2, TOGARAM2, TTLL9, VWA3A, ZBBX
Column: 13073_2026_1814_MOESM3_ESM.xlsx-Robust_NMF_Programs-CPP_01_rank2-12_run8_7

Genes (50): APP, AQP1, BMPR2, CCDC160, CHGB, CLSTN2, CP, CPVL, CRHR2, EFEMP1, ENPP2, F5, FBLN1, GLUL, HADHB, IFT22, KCNA5, LGALS3BP, LIMCH1, MATN2, MSLN, MT-CO2, MT-CO3, MT-CYB, MT-ND1, MT-ND2, MT-ND3, MT-ND4, MT-ND4L, MT-ND5, NCBP2AS2, NPDC1, ODAD1, PLTP, PRLR, PSAP, RGS9BP, SF3B4, SFRP1, SPARCL1, STK39, TBC1D9B, TIMMDC1, TOB1, TOPORS, TYRP1, WFIKKN2, ZNF146, ZNF544, ZNF644
Column: 13073_2026_1814_MOESM3_ESM.xlsx-Robust_NMF_Programs-CPP_02_rank2-12_run4_3

Genes (50): ACTG1, ANXA1, ARID5B, ATF3, AXL, BCOR, BICD1, CAVIN1, CCL2, CCN2, CDKN1A, CDKN2B, CHST11, CTNNAL1, DOT1L, EPHA2, ERRFI1, F3, FLNA, GADD45A, GADD45B, GBP1, GDF15, GEM, IER3, IFRD1, KDM6B, KLF10, KLF5, LDLR, LMNA, MAP2K3, NAB2, NFATC2, NFIL3, NFKB2, PHLDA1, SEC14L2, SPHK1, SPRY2, TAGLN, TCF7, THBS1, TM4SF1, TMT1B, TNFRSF12A, TSC22D2, VCL, VMP1, ZYX
Column: 13073_2026_1814_MOESM3_ESM.xlsx-Robust_NMF_Programs-CPP_02_rank2-12_run11_5

Genes (50): ACTN4, ARID5B, ATF3, CCN1, CCN2, CSRNP1, CTNNAL1, DDIT3, DUSP1, EGR1, EGR2, EGR3, EPHA2, ERRFI1, FLNA, FOS, FOSB, FOSL2, GADD45B, IFRD1, JUNB, KLF10, LMNA, MAFF, MAFK, MAP1LC3A, MAP2K3, MIDN, NAB2, NDEL1, NFKBID, NR4A1, NR4A2, NR4A3, PER1, PFKP, RCAN1, SOCS3, STK38L, TAGLN, TNFRSF12A, TP53INP2, TSC22D2, UBC, USP36, VMP1, VPS37B, ZFP36, ZNF331, ZYX
Column: 13073_2026_1814_MOESM3_ESM.xlsx-Robust_NMF_Programs-CPP_03_rank2-12_run4_3

Genes (49): ACTA2, ACTB, ACTG1, ADAMTS17, AJAP1, AJUBA, CCN1, CCN2, CNN2, COL27A1, COL9A3, DENND2B, DLEC1, DNAJB1, EGR1, EGR2, FAM221A, FOS, GBP1, HSP90AA1, HSPA1A, HSPA1B, HSPB1, IRF3, IZUMO4, JUN, KLF15, MAP3K8, MAPK15, MAPK8IP3, MCL1, MYL9, NPNT, NRBP2, OBSCN, PDLIM7, PLIN4, PLIN5, RGL3, SLC38A11, SRF, SYNGAP1, TAGLN, TPM1, TPM2, TRO, TUFT1, ZNF641, ZYX
Column: 13073_2026_1814_MOESM3_ESM.xlsx-Robust_NMF_Programs-CPP_03_rank2-12_run6_1

Genes (50): ADAMTSL1, ADIRF, AEBP1, AJAP1, ASTN1, BCKDHB, BGN, C1R, CDH22, CFB, CLSTN3, COL12A1, COL5A1, CSPG4, DBNDD1, GABBR1, GPRIN2, HPSE2, IGFBP3, LAG3, LMNB1, LRP1, LY6H, MKX, MN1, MRC2, MSLN, NPNT, NTRK3, OLFML2A, PCSK2, PDE2A, PIEZO2, PLPP3, PRR5L, RPH3AL, SDK2, SLC29A4, SLC37A2, SLIT3, SOD3, SPARC, SPEG, SYTL5, THSD4, TMEM130, TMEM59L, VIPR2, VTN, ZBTB42
Column: 13073_2026_1814_MOESM3_ESM.xlsx-Robust_NMF_Programs-CPP_03_rank2-12_run8_4; 13073_2026_1814_MOESM3_ESM.xlsx-Remaining_Robust_NMFs-CPP_03_rank2-12_run8_4

Genes (47): ADORA1, APOE, B3GNT8, C11orf21, CLDN34, DND1, DRD5, EDNRB, ENC1, ERBB3, FAM90A1, FAM90A26, FOXD4L5, GRIN3B, GZMM, HRNR, LY6G6C, LYZ, MNMIP1, MT-ATP6, MT-CO2, MT-CO3, MT-CYB, MT-ND1, MT-ND2, MT-ND3, MT-ND4, MT-ND4L, MT-ND5, MT-ND6, MUC12, MUC17, MUC3A, MUC5AC, MUC6, NRARP, PLD4, PLEK, PNMA3, POTEM, SALL4, SLC25A53, SPP1, SPRED3, TAF11L8, TMSB4X, VWCE
Column: 13073_2026_1814_MOESM3_ESM.xlsx-Robust_NMF_Programs-CPP_03_rank2-12_run8_8

Genes (50): ADCYAP1, AQP1, ARL4D, ATP1A2, BSG, C1R, CA2, CA9, CDHR1, CDHR5, CHGB, CLDN5, CLU, CST3, CTSD, DKK3, ECEL1, ECRG4, EEF2, EFEMP1, FBLN1, FOLR1, FXYD1, GPNMB, GSTP1, IGFBP2, IGFBP7, ITM2C, LGALS3BP, LRP1, LTBP3, LY6H, MLC1, NMB, PCSK1N, PLPP3, PLTP, PRND, PSAP, RDH10, RNASE1, SFRP5, SOD3, SPARC, SPOCK1, SPON1, TIMP1, WFDC2, WFIKKN2, WIF1
Column: 13073_2026_1814_MOESM3_ESM.xlsx-Robust_NMF_Programs-CPP_03_rank2-12_run12_4

Genes (50): A2M, ADAP2, ALOX5AP, APOE, AXL, C1QA, C1QB, C1QC, C3, CD163, CD68, CD74, CELF2, COL1A1, COL1A2, COL3A1, CORO1A, CSF1R, CSF2RA, CTSS, CYBB, DCN, DENND3, DOCK4, EHBP1L1, ENG, F13A1, FCER1G, FCGBP, FGD2, FGL2, FN1, HCLS1, IGSF21, KCTD12, LAPTM5, LYZ, MGP, MS4A6A, MS4A7, OLFML3, PLXDC2, RIN3, SAT1, SIPA1, SLCO2B1, SORL1, SPI1, SPP1, SRGN
Column: 13073_2026_1814_MOESM3_ESM.xlsx-Robust_NMF_Programs-CPP_05_rank2-12_run5_1

Genes (50): ASTN2, BOC, C1orf198, C6, CCDC136, CNR1, COL16A1, CTNNA2, CYREN, DACH1, DLGAP1, ECM2, EDN3, ELN, FBLN5, GDPD2, GFAP, GRAMD2A, GRIN2C, HPSE2, ID1, ID4, IQCN, ITGB3, KALRN, KCNMA1, KIF5C, KLHDC8A, LIX1, LRRC74B, MAMLD1, MAP1B, MSX1, NEB, NTRK3, PAMR1, PCDH7, PHLDB2, PLEKHA5, PSD2, PTPRZ1, SCIN, SETBP1, SLC1A3, STXBP5L, SYNM, TAGLN, TTYH1, USP43, WLS
Column: 13073_2026_1814_MOESM3_ESM.xlsx-Robust_NMF_Programs-CPP_05_rank2-12_run5_5; 13073_2026_1814_MOESM3_ESM.xlsx-Remaining_Robust_NMFs-CPP_05_rank2-12_run5_5

Genes (50): ABHD2, APLP2, APP, AQP1, ATP6AP1, BSG, C1R, C1S, CD9, CHGB, CLSTN1, CLU, CP, CPE, CPVL, CPXM2, CTSD, DKK3, EFEMP1, ENPP2, FBLN1, FOLR1, FXYD1, GNS, GRN, IGFBP2, IGFBP7, LAMP2, LGALS3BP, MATN2, NCSTN, NUCB1, OS9, PCSK2, PIGT, PLBD1, PLTP, PRELP, PSAP, SCG5, SFRP5, SIAE, SLC22A17, SOD3, SPARCL1, TIMP3, TM9SF2, TPP1, TYRP1, WFIKKN2
Column: 13073_2026_1814_MOESM3_ESM.xlsx-Robust_NMF_Programs-CPP_05_rank2-12_run8_4

Genes (49): ABCA8, ACKR3, ADAMTS9, AJAP1, ARRDC3, ATP1B3, BCKDHB, BMP2, BNC2, CCN1, DUSP1, EGR1, FRMD4B, GLIS3, HDAC4, HPD, IRF7, KCP, LRP2, LRRC14B, MAMDC2, MEST, MFSD2A, NKD2, NPR3, NR4A1, NR4A3, PDE10A, PDE4D, PFKP, PHLDB2, PITPNM2, PLEKHG4B, PPARGC1A, PRR5L, RPH3AL, SH3BP5, SH3RF1, SIK2, SLC19A3, SLC7A1, SLCO1C1, SPRY4, SV2C, SYNPO, TLE1, TOB1, VIPR2, WDFY2
Column: 13073_2026_1814_MOESM3_ESM.xlsx-Robust_NMF_Programs-CPP_05_rank2-12_run9_9; 13073_2026_1814_MOESM3_ESM.xlsx-Remaining_Robust_NMFs-CPP_05_rank2-12_run9_9

Genes (50): ABCA4, ATP13A5, ATP1A2, ATP2B3, BDH1, CDHR1, CDK18, CHI3L1, COL27A1, CSMD2, DGKG, DYNC1I1, FOCAD, GDF15, HPGD, HSD17B14, HTR2C, HVCN1, ISM2, KLF15, MCF2L, MFRP, MIOS, NECAB2, NNMT, OCA2, OGDHL, PAPLN, PLIN4, PLIN5, PNPLA3, PPIF, PXDN, RASL10B, RIC1, SCARB1, SERPINF1, SERPINF2, SLC24A4, SLC38A11, SMC6, SOX5, SREBF1, STAC2, SULT1C2, TRMT9B, TTR, UAP1L1, VEGFA, ZBTB16
Column: 13073_2026_1814_MOESM3_ESM.xlsx-Robust_NMF_Programs-CPP_05_rank2-12_run10_5; 13073_2026_1814_MOESM3_ESM.xlsx-Remaining_Robust_NMFs-CPP_05_rank2-12_run10_5

Genes (50): ACAD11, ACADVL, ARGLU1, C5AR1, CCDC40, CCNL2, CDK5RAP3, CDK9, CFAP100, CFAP43, CFAP44, CFAP54, CFAP70, CFAP96, COL5A3, COL6A1, DDX17, DLEC1, DMKN, DNAH7, L3HYPDH, LENG8, LUC7L, LUC7L3, MAPK15, MOK, NRBP2, NSMF, ODAD1, OGT, PHC1, PILRB, PLXNB1, RBM6, RPGR, SH3GLB2, SNRPC, SPAG8, SYNGAP1, TOGARAM2, TSPOAP1, TTLL3, TTLL9, TUBGCP6, UBXN11, ULK4, VWA3A, WDR6, ZMAT1, ZNF580
Column: 13073_2026_1814_MOESM3_ESM.xlsx-Robust_NMF_Programs-CPP_05_rank2-12_run11_1

Genes (50): A2M, AHR, APOD, ASPRV1, BGN, C7, CACNB3, CEMIP, COL15A1, COL1A1, COL1A2, COL3A1, COL4A1, COL4A2, COL4A4, COL6A3, COL7A1, COLEC11, DAAM2, DCN, DEPP1, ENG, EPAS1, FBLN2, FCHO1, FLT1, FN1, IGFBP4, ITGA10, ITGA8, ITGBL1, JAG1, KLF2, LAMC3, LTBP4, LUM, MGP, MLLT11, NID1, NOTCH3, OAS3, PLVAP, RELB, TAGLN, TGM2, THBS2, TRPM4, VCAN, VIPR1, VWF
Column: 13073_2026_1814_MOESM3_ESM.xlsx-Robust_NMF_Programs-CPP_05_rank2-12_run11_6; 13073_2026_1814_MOESM3_ESM.xlsx-Remaining_Robust_NMFs-CPP_05_rank2-12_run11_6

Genes (50): AGT, ARHGAP4, C1orf198, C8orf34, CAPN2, CCDC136, CCDC60, CCDC78, CDHR4, CFAP45, CFAP58, CFAP99, CIBAR2, CIMAP1B, COL16A1, DENND6B, DNAAF1, DNAH9, DOC2A, DST, DTHD1, DYNLT5, FREM1, FRMPD2, GMPR, GPR162, GRAMD2A, HAGHL, ID4, IFT27, KCTD17, KIAA2012, KNDC1, LIMS2, LRRC46, LRRC74B, MYO15B, NAV2, PLEKHA5, PPP1R12B, PRR29, PSD2, SAXO4, SCIN, SIRAL2, SORBS1, SPIRE2, TYMP, VCAN, WSB1
Column: 13073_2026_1814_MOESM3_ESM.xlsx-Robust_NMF_Programs-CPP_06_rank2-12_run3_1; 13073_2026_1814_MOESM3_ESM.xlsx-Remaining_Robust_NMFs-CPP_06_rank2-12_run3_1

Genes (50): AIFM3, BPIFB4, BRSK1, CACNB2, CALD1, COL11A1, COL22A1, COL27A1, COL2A1, COL4A3, COL4A4, COL4A6, COL9A1, COL9A2, COL9A3, CPSF6, DGKG, DLG4, ELL3, GABBR1, IMMP2L, INAFM1, ITGA7, LGI1, LMBR1L, MAGI1, MLLT6, NKTR, NPNT, NPR3, NREP, OBSCN, PARP10, PCBP4, PITPNM2, PLEKHG4B, PLEKHH2, PNN, PRKG1, PTP4A3, RBMS3, RGL3, RIC1, SAMD5, SEMA3B, SH3GLB2, TPM1, TPM2, TSPYL2, ZNF512B
Column: 13073_2026_1814_MOESM3_ESM.xlsx-Robust_NMF_Programs-CPP_06_rank2-12_run5_4

Genes (50): ANKDD1B, C20orf96, C6orf118, CCDC13, CCDC33, CDHR3, CFAP100, CFAP157, CFAP43, CFAP44, CFAP47, CFAP52, CFAP54, CFAP96, COL5A3, CROCC, DAPK1, DLEC1, DNAAF1, DNAH1, DNAH10, DNAH11, DNAH12, DNAH7, DNAI1, DNAI2, DRC3, DYNLT4, EFCAB12, EPPK1, IL5RA, LGI4, LRRC46, MAPK15, NEK10, PDZD4, ROPN1L, SERPINI2, SLC47A2, SPAG8, SPEF2, SYNE1, TRAF4, TRMT9B, TRPV4, TTLL10, TTLL9, ULK4, VWA3A, ZBBX
Column: 13073_2026_1814_MOESM3_ESM.xlsx-Robust_NMF_Programs-CPP_06_rank2-12_run6_2

Genes (50): A2M, AHNAK, AIF1, APOE, AQP4, BGN, C1QA, C1QB, C1QC, C3, CD14, CD4, CD68, CD74, CEBPD, COL1A1, COL1A2, COL3A1, COL6A3, CSF1R, CTSS, DCN, ENG, FBLN2, FCGBP, FCGR3A, FN1, FOS, GFAP, GSN, IER2, IGFBP4, JUNB, LUM, LYZ, MGP, MS4A6A, PADI2, PLD4, PTGDS, RNASE1, SAT1, SPI1, SPP1, SRGN, STAB1, TMSB4X, TXNIP, TYROBP, VIM
Column: 13073_2026_1814_MOESM3_ESM.xlsx-Robust_NMF_Programs-CPP_06_rank2-12_run8_3

Genes (50): ACOT7, ADARB2, AHNAK, AIFM3, AKR1A1, B2M, CA2, CALD1, CAPS, CRYAB, CSRP1, DDIT3, DOK4, ECRG4, FAM107A, FBP2, GALNT10, GEM, GPX3, GSTP1, HDDC3, HOMER3, HSPB1, ID1, ITM2C, LDLR, LMNA, MDP1, MFRP, MT-ND1, MT-ND2, MT-ND3, MT-ND4L, MT-ND5, NFKBIA, NNAT, NPR3, PCP4, PPP1R1B, RAB5C, RBP1, SAT1, SNRNP40, SYNM, TMSB4X, TPM1, TPPP3, TUBB4B, VIM, ZFP36L1
Column: 13073_2026_1814_MOESM3_ESM.xlsx-Robust_NMF_Programs-CPP_06_rank2-12_run12_7; 13073_2026_1814_MOESM3_ESM.xlsx-Remaining_Robust_NMFs-CPP_06_rank2-12_run12_7

Genes (50): ABHD2, APLP2, APP, ATP6AP1, ATP6AP2, BSG, CLPTM1, CLSTN1, CLU, COL8A2, CP, CPE, CPVL, CTSD, CTSL, DKK3, DNER, EFEMP1, ENPP2, EPHX1, F5, FBLN1, FOLR1, GNS, IGFBP2, IGFBP7, IL13RA2, LAMP2, LGALS3BP, LRPAP1, MATN2, MMP14, NUCB1, OS9, PCYOX1, PDIA3, PLBD1, PLD3, PLTP, PROS1, PSAP, SERPINF1, SFRP1, SIAE, SLC39A12, TM9SF2, TPP1, TSPAN6, TSPAN7, TYRP1
Column: 13073_2026_1814_MOESM3_ESM.xlsx-Robust_NMF_Programs-CPP_06_rank2-12_run12_12

Genes (50): ABCC5, ADCYAP1, AJAP1, ATP1A2, BMP4, C1R, CCNL2, CDH23, CDO1, CFB, CLU, COL9A1, COL9A2, COL9A3, CP, CRYAB, EFEMP1, GALNT10, GFRA2, GLUL, GPX3, HSD17B2, ID3, ID4, IGFBP2, IGFBP5, INF2, ITM2C, LAMA5, LGALS3BP, LRP1, LRP8, MID1, MYL9, NLGN2, OBSCN, PCBP4, PIEZO2, PKM, PLEKHG4B, PNRC1, PTGDS, SEMA3C, SLC16A9, SYNM, THSD4, TIMP3, TMTC1, TPM1, WNT2B
Column: 13073_2026_1814_MOESM3_ESM.xlsx-Robust_NMF_Programs-CPP_07_rank2-12_run2_1

Genes (50): ATF3, BHLHE40, BMP4, BTG2, C1R, CCL2, CCN1, CCN2, CEBPD, CFB, CHI3L1, CRYAB, CSRNP1, DBNDD2, DUSP1, EFEMP1, EGR1, EGR2, EGR3, FOS, FOSB, GADD45B, GEM, GPX3, ID3, IER2, IRF1, ITPKB, JUN, JUNB, KLHL21, KLHL25, LOX, MAFF, MAP3K8, MCL1, NR4A1, NR4A2, NR4A3, RCAN1, RHOB, SERPINA3, SOCS3, SOD2, SPRY2, SRSF10, TAGLN, TOB1, UPK3B, ZFP36
Column: 13073_2026_1814_MOESM3_ESM.xlsx-Robust_NMF_Programs-CPP_07_rank2-12_run7_1

Genes (50): AHCYL2, CAPS, CCDC180, CFAP157, CFAP43, CFAP46, CFAP47, CFAP52, CFAP61, CFAP73, CIMAP1B, DAPK1, DLEC1, DNAAF1, DNAH11, DNAH12, DNAH7, DNAH9, DNAI1, FBLN1, FRMPD2, HAGHL, HYDIN, KIAA2012, LRRC71, MAPK15, MDH1B, NEK10, NT5DC1, NWD1, ROPN1L, SAXO4, SFRP1, SLC12A4, SLC16A12, SLC23A2, SLC47A2, SPAG17, SPAG8, SPATA18, SPEF2, SYNE1, TMEM232, TOGARAM2, TRMT9B, TTC29, TYMP, UBXN11, ULK4, ZBBX
Column: 13073_2026_1814_MOESM3_ESM.xlsx-Robust_NMF_Programs-CPP_07_rank2-12_run7_3

Paper: PMC13737775 (part 4 of 5)
